Source: Rummagene, which extracts columns of genes from supplementary tables. Genes are given as human symbols even where the study used another organism, and not in the table's order.

Genes (100): AIM2 APOL6 B2M BAK1 BAX BCL2A1 BCL2L1 BCL2L11 BMF C3AR1 CALR CAPN3 CAPNS2 CASP1 CASP10 CASP3 CASP7 CAST CD274 CD40 CD74 CD86 CEACAM1 CIITA CLEC12A CLEC2B CLEC4D CLEC4E CLEC5A CLEC7A CTSA CTSB CTSL CTSO CTSS CTSZ CXCR4 FAS FCER1G FCGR1A FCGR2A FCGR2B FGR FPR1 FPR2 GBP1 GBP2 GBP3 GBP4 GBP5 GBP6 HLA-A HLA-B HLA-C HLA-DMA HLA-DMB HLA-DPA1 HLA-DPB1 HLA-DRA HLA-E HLA-F HLA-G IRAK3 ITGA4 ITGAL ITGAM ITGAX ITGB7 LY96 LYN LYZ MCL1 MPO MYD88 NLRP3 NOD1 PDCD1LG2 PDIA3 PYCARD RFX5 RIPK1 RIPK2 SELL SELPLG SYK TANK TAP1 TAP2 TAPBP TLR1 TLR2 TLR3 TLR4 TLR8 TLR9 TNFRSF1A TNFSF10 TRAF6 XAF1 XIAP
Column: pone.0185956.s002.docx-0-Gene
Caption: treated for 3 hours relative to mature cells that were untreated are shown in **S1 Table**  Comparison of mRNA changes caused by IFN-γ application to already mature cells and IFN-γ application during cell maturation.mRNA changes caused by 3 hour applications of IFN-γ to already mature cells are in the column “Fold change for mature cells treated with IFN-γ versus untreated mature cells”. The corresponding ANOVA p-values are also shown. For comparison, the mRNA changes from Tables 1–5 that were caused by IFN-γ application during DMSO mediated differentiation are in the column “Fold change for DMSO plus IFN-γ treatment versus DMSO treatment”.(DOCX)  Click here for additional data file

Paper: PMC5628906
